Paper: PMC5596863
Gene lists read by software from the paper's tables and supplementary files (Rummagene). Names were converted to human gene symbols, whatever the organism studied; row order is not kept.

Column: 12864_2017_4135_MOESM4_ESM.xlsx-Sheet1-Table_S1_Information_summary_for_ion_transporters_related_to_eggshell_mineralization
Caption: including Ca2+, HCO3 −, Na+, K+, H+, and Cl− participate in the mineralization process [**4**]  Information summary for ion transport and synthesis genes potentially associated with eggshell mineralization. (XLSX 17 kb)
Genes (30): ANXA5, ASIC4, ATP12A, ATP1B1, ATP2A2, ATP2B2, ATP2C2, ATP5PF, CA2, CA8, CACNA1C, CACNB2, CLIC6, HTR1B, KCNF1, KCNK1, KCNK12, PKD2, RASA3, SCNN1A, SLC1A6, SLC20A1, SLC33A1, SLC41A1, SLC9A2, SLC9A7, TRPC1, TRPC4, TRPV2, VDR

Column: 12864_2017_4135_MOESM8_ESM.xlsx-Sheet1-Gene_symbol
Caption: (10 μM), 0.4 μL of reverse primer (10 μM), 1 μL of cDNA, and **8**  Primer sequences used in the real-time quantitative RT-PCR verification. (XLSX 15 kb)
Genes (10): ABCC1, ABCC2, ATP1B1, ATP2B2, CA2, GAPDH, HMOX1, SLC14A1, SLCO1A2, SLCO1B3

Column: 12864_2017_4135_MOESM3_ESM.xlsx-390_CGs_annotated_by_GO_terms-Gene_Symbol
Caption: chicken orthologues of the 464 candidate genes were submitted to the PANTHER Classification System [**3**]  Complete gene ontology (GO) annotations for candidate genes. The chicken orthologues of these candidate genes were submitted to the PANTHER to complete the functional annotation [38]. There were a total of 390 candidate genes annotated successfully with GO terms among 464 candidate genes. The rest 74 genes either were not found in the PANTHER or were not annotated with any GO terms. (XLSX 109 kb)
Genes (374): A2M, ABCA1, ABHD3, ACAT2, ACLY, ACOT7, ADCY7, ADORA2A, AFAP1, AHCYL1, AK4, ANGPTL2, ANKRD22, ANKRD44, ANO3, ANTXR1, ANTXR2, ANTXRL, ANXA5, AR, ARHGAP15, ARHGAP25, ARHGAP6, ARHGDIB, ASAH1, ASAP1, ASIC4, ATP12A, ATP1B1, ATP2A2, ATP2B2, ATP2C2, ATP5PF, ATP9A, B3GNT7, B3GNT9, BCAT1, BCL2A1, BICC1, BMF, C1QTNF12, CA2, CA8, CACNA1C, CACNB2, CAPN6, CCDC3, CCDC88A, CD109, CD2, CD200, CD320, CD83, CDC42, CDC42EP1, CDH11, CDK1, CDKL2, CDKL5, CHGA, CHST12, CIAO1, CLDN10, CLIC6, CMTM3, CMTM4, CMTM8, COL14A1, COLEC12, CORO2B, CPE, CPZ, CRELD2, CREM, CTSC, CTSL, CTSS, CTSZ, CXCR4, CYBRD1, CYCS, CYP2D6, DAAM2, DDOST, DGKZ, DISC1, DLX5, DLX6, DMP1, DOCK10, DPY19L1, DPYSL2, DYNC1I1, DYSF, ECSCR, EDN2, EFEMP1, EGR1, ELAPOR1, ELOVL7, EML1, ENO2, ENPP2, ESRP1, ETNPPL, EXOC3L4, EXT1, EZH1, F10, FADS1, FADS2, FAM20C, FAP, FASN, FASTKD4, FAT4, FBLN2, FBXO30, FBXO32, FDFT1, FDX1, FGF16, FGF7, FGL1, FHL2, FHOD3, FICD, FLI1, FNBP1, FRY, FUT4, FYN, GAL3ST1, GALE, GALNT2, GALNT7, GBF1, GHR, GLI3, GNAI1, GNAQ, GNE, GNPNAT1, GPRC5A, GPRC5B, GPT2, GSN, HAPLN3, HAS2, HMGCR, HMGCS1, HOOK1, HS3ST6, HSD17B7, HSPA5, HTR1B, HYCC1, IDI1, IL16, INSIG1, IRF6, ITGA11, ITGA9, ITPRID2, JAZF1, JMY, KCNF1, KCNK1, KCNK12, KCTD12, KCTD9, KIAA0319L, KLF7, KLHL5, KLHL6, KPNA2, LARGE2, LCAT, LCP1, LGMN, LRP1, LRP12, LY86, MAF, MAFB, MAMDC2, MAP3K20, MAP7, MAP7D2, MAPK6, MAPKAPK2, MDH1, MEOX2, MFAP3L, MFSD2A, MFSD6, MGP, MGST2, MIF, MME, MOXD1, MPEG1, MRPL16, MRPL23, MSMO1, MTCL2, MTR, MYLIP, MYO1F, NBEAL2, NFKBIZ, NKAIN4, NPR3, NPTN, NR4A2, NR4A3, NREP, NSDHL, NT5DC3, NTN1, NTRK3, NUAK1, ODC1, OLFM1, OSBPL1A, OSBPL5, OSR1, OSTC, PASD1, PATJ, PDGFRA, PDHA1, PDIA4, PDIA5, PDP1, PHACTR4, PHLDA2, PIK3CD, PIK3R3, PKD2, PLA2G12A, PLEKHO1, PLXDC2, PPA1, PPP1R12A, PRELP, PREX1, PRRX1, PRSS35, PTGER2, PTPRC, PTPRR, PTPRS, RAB31, RAB3B, RAB3IL1, RAP1GAP2, RASA3, RASGEF1B, RASSF2, RASSF8, RCSD1, RECK, REEP1, RFESD, RFTN1, RGL1, RGS1, RHOU, RHOV, RIN2, RIN3, RND3, RNF19B, RNF213, RPN2, RUNX2, SCARB2, SCARF2, SCNN1A, SCPEP1, SCUBE2, SCUBE3, SDC1, SDC3, SDF2L1, SEC61A1, SEL1L3, SELENOI, SELENOP, SEMA4D, SGK1, SH3GLB2, SH3PXD2A, SHMT1, SLC16A1, SLC1A6, SLC20A1, SLC25A20, SLC25A24, SLC25A5, SLC33A1, SLC35B1, SLC35C1, SLC37A1, SLC41A1, SLC41A3, SLC43A2, SLC67A1, SLC7A1, SLC9A2, SLC9A7, SMCR8, SMOC1, SNAI2, SNCAIP, SOCS3, SPC25, SPI1, SQLE, SRD5A2, SRM, SSR1, SSR3, ST14, ST3GAL1, ST3GAL5, STAB1, STARD5, SUSD1, SYTL4, TAF5, TAGAP, TBC1D16, TBC1D4, TBXAS1, TGFB3, TIMP2, TLE4, TMEM123, TNFRSF11B, TNFRSF6B, TNFSF10, TRPC1, TRPC4, TRPV2, TSPAN4, TSPAN6, TTC19, TVP23B, UACA, UAP1, UCK2, UGT8, UNC5B, USP44, UTRN, VDR, VGLL1, VILL, VIPR1, VOPP1, VSNL1, WASF3, WDFY3, WDFY4, WNT9A, YARS1, YEATS2, ZC3HC1, ZDHHC2, ZEB1, ZEB2, ZFAND2A

Column: 12864_2017_4135_MOESM3_ESM.xlsx-74_CGs_non_found_or_annotated-ID
Genes (67): A4GALT, AIF1L, ARHGEF17, BCKDHA, C1QTNF1, CACHD1, CARD10, CCDC28A, CNKSR1, CRLS1, CSF1R, CYBB, DNASE2B, ECRG4, ERICH6, ERLEC1, FCGBP, GNB5, HERPUD1, ICA1, IL2RG, ISM2, JADE2, KRT23, LCP2, LTAP1, LVRN, MAPK4, MEGF9, MGAT1, MGAT4D, MITF, NPNT, NR1H3, NR4A1, NRP2, OLFML1, PBK, PHACTR2, PHAF1, PLCE1, PLXNC1, PNLIPRP3, PODXL2, PPP1R12B, PTGER3, PTPN13, PXDC1, RHEB, RPS27L, RUBCNL, SDC2, SEMA4A, SLC14A1, STBD1, STIM1, SYNGAP1, SYT8, TMEM140, TMEM200A, TNFSF13B, TREM2, TWIST2, UBE2QL1, USP19, WT1, WWC3

Column: 12864_2017_4135_MOESM5_ESM.xlsx-86_CGs_in_A-Unnamed_1
Caption: figure. Detailed GO annotations and lists of candidate genes were summarized in Additional file **5**  A detailed list of candidate genes related to the transport of various substances. GO annotations of candidate genes were completed using the PANTHER classification system [38]. White-shelled duck groups were designed as the criterion. Upregulation or downregulation of candidate genes in the blue-shelled duck groups was given relative to the criterion. (XLSX 51 kb)
Genes (83): ABCA1, AHCYL1, ANTXR2, ANXA5, ASIC4, ATP12A, ATP1B1, ATP2A2, ATP2B2, ATP2C2, ATP5PF, ATP9A, BCL2A1, CA2, CACNA1C, CACNB2, CDC42, CHGA, CLIC6, COLEC12, DPYSL2, DYNC1I1, DYSF, ENPP2, EXOC3L4, FGF7, FNBP1, GBF1, GHR, GSN, HAS2, HOOK1, HSPA5, HTR1B, KCNF1, KCNK1, KCNK12, KPNA2, LCAT, LRP1, MAPKAPK2, MFSD2A, NR4A3, OSBPL1A, OSBPL5, PKD2, PLA2G12A, RAB31, RASA3, RFTN1, SCARB2, SCARF2, SCNN1A, SEC61A1, SLC16A1, SLC1A6, SLC20A1, SLC25A20, SLC25A24, SLC25A5, SLC33A1, SLC35B1, SLC37A1, SLC41A1, SLC41A3, SLC43A2, SLC67A1, SLC7A1, SLC9A2, SLC9A7, SSR1, SSR3, STAB1, STARD5, SYT12, SYTL4, TBC1D16, TBC1D4, TRPC1, TRPC4, TRPV2, TVP23B, VDR

Column: 12864_2017_4135_MOESM5_ESM.xlsx-41_CGs_in_B1-Unnamed_1
Genes (40): ABCA1, ANXA5, ASIC4, ATP12A, ATP1B1, ATP2A2, ATP2B2, ATP2C2, ATP5PF, ATP9A, CACNA1C, CACNB2, CLIC6, HTR1B, KCNF1, KCNK1, KCNK12, MFSD2A, OSBPL5, PKD2, PLA2G12A, RASA3, SCNN1A, SLC16A1, SLC1A6, SLC20A1, SLC25A24, SLC33A1, SLC35B1, SLC37A1, SLC41A1, SLC41A3, SLC43A2, SLC7A1, SLC9A2, SLC9A7, TRPC1, TRPC4, TRPV2, VDR

Column: 12864_2017_4135_MOESM5_ESM.xlsx-13_CGs_in_B2-Unnamed_1
Genes (15): ABCA1, AHCYL1, ATP2C2, HOOK1, KPNA2, RAB31, RFTN1, SCARB2, SEC61A1, SSR1, SSR3, SYTL4, TBC1D16, TBC1D4, TVP23B

Column: 12864_2017_4135_MOESM5_ESM.xlsx-9_CGs_in_B3-Unnamed_1
Genes (8): ABCA1, ATP9A, LCAT, MFSD2A, OSBPL1A, OSBPL5, PLA2G12A, STARD5

Column: 12864_2017_4135_MOESM5_ESM.xlsx-23_CGs_in_C1-Unnamed_1
Genes (23): ANXA5, ASIC4, ATP12A, ATP1B1, ATP2A2, ATP2B2, ATP2C2, CACNA1C, CACNB2, KCNF1, KCNK1, KCNK12, PKD2, RASA3, SCNN1A, SLC1A6, SLC20A1, SLC41A1, SLC9A2, SLC9A7, TRPC1, TRPC4, TRPV2

Column: 12864_2017_4135_MOESM5_ESM.xlsx-5_CGs_in_C2-Unnamed_1
Genes (5): ATP12A, ATP5PF, SLC33A1, SLC9A2, SLC9A7

Column: 12864_2017_4135_MOESM5_ESM.xlsx-5_CGs_in_C3-Unnamed_1
Genes (5): ATP12A, ATP1B1, ATP2A2, ATP2B2, ATP2C2

Column: 12864_2017_4135_MOESM5_ESM.xlsx-14_CGs_in_C4-Unnamed_1
Genes (13): ABCA1, ATP9A, MFSD2A, OSBPL5, PLA2G12A, SLC16A1, SLC1A6, SLC25A24, SLC33A1, SLC35B1, SLC43A2, SLC7A1, TRPC4

Column: 12864_2017_4135_MOESM5_ESM.xlsx-13_CGs_in_D1-Unnamed_1
Genes (13): ANXA5, ATP2A2, ATP2B2, ATP2C2, CACNA1C, CACNB2, HTR1B, PKD2, RASA3, TRPC1, TRPC4, TRPV2, VDR

Column: 12864_2017_4135_MOESM5_ESM.xlsx-10_CGs_in_D2-Unnamed_1
Genes (10): ASIC4, ATP12A, ATP1B1, KCNK1, PKD2, SCNN1A, SLC20A1, SLC41A1, SLC9A2, SLC9A7

Column: 12864_2017_4135_MOESM5_ESM.xlsx-8_CGs_in_D3-Unnamed_1
Genes (8): ATP12A, ATP1B1, KCNF1, KCNK1, KCNK12, PKD2, SLC9A2, SLC9A7

Column: 12864_2017_4135_MOESM5_ESM.xlsx-9_CGs_in_E1-Unnamed_1
Genes (8): ATP2C2, CACNB2, HTR1B, PKD2, RASA3, TRPC1, TRPC4, TRPV2

Column: 12864_2017_4135_MOESM2_ESM.xlsx-WSD1_vs_WSD2-gene; 12864_2017_4135_MOESM2_ESM.xlsx-BSD1_vs_BSD2-gene; 12864_2017_4135_MOESM2_ESM.xlsx-BSD1_vs_WSD1-gene; 12864_2017_4135_MOESM2_ESM.xlsx-BSD1_vs_WSD2-gene; 12864_2017_4135_MOESM2_ESM.xlsx-BSD2_vs_WSD1-gene; and 2 more
Caption: with the same eggshell color. Here, the expression levels of an average 11,698 ± 1**2**  Differential expression analysis results of 464 candidate genes between all pairs of 4 duck groups. These candidate genes were consistently differentially (q < 0.05) expressed between all cross-phenotype groups (BSD1 vs. WSD1, BSD1 vs. WSD2, BSD2 vs. WSD1, and BSD2 vs. WSD2), but not for between same-phenotype groups (WSD1 vs. WSD2 and BSD1 vs. BSD2). A q value of less than 0.05 indicated that a change of abundance was significantly different between two groups. The upregulated genes in the BSD groups were highlighted in red background and the downregulated ones were indicated in green background. BSD1 & 2 = blue-shelled duck group 1 & 2, WSD1 & 2 = white-shelled duck group 1 & 2. (XLSX 282 kb)
Genes (409): A4GALT, ABCA1, ABHD3, ACAT2, ACLY, ACOT7, ADCY7, AFAP1, AHCYL1, AIF1L, ANGPTL2, ANKRD22, ANKRD44, ANO3, ANTXR1, ANTXR2, ANTXRL, ANXA5, AR, ARHGAP15, ARHGAP25, ARHGAP6, ARHGDIB, ASAH1, ASAP1, ASIC4, ATP12A, ATP1B1, ATP2A2, ATP2B2, ATP2C2, ATP5PF, ATP9A, B3GNT7, B3GNT9, BCAT1, BCL2A1, BICC1, BMF, C1QTNF1, C1QTNF12, CA2, CA8, CACHD1, CACNB2, CAPN6, CCDC28A, CCDC3, CCDC88A, CD109, CD2, CD200, CD83, CDC42, CDH11, CDK1, CDKL2, CDKL5, CHGA, CHST12, CIAO1, CLDN10, CLDN5, CLIC6, CMTM3, CMTM4, CMTM8, CNKSR1, COL14A1, COLEC12, CORO2B, CPE, CPZ, CRELD2, CREM, CRLS1, CTSC, CTSL, CTSS, CTSZ, CXCR4, CYBB, CYBRD1, CYCS, DAAM2, DDOST, DGKZ, DISC1, DLX5, DLX6, DNASE2B, DOCK10, DPYSL2, DYNC1I1, DYSF, ECRG4, EDN2, EFEMP1, EGR1, ELAPOR1, ELOVL7, EML1, ENO2, ENPP2, ERICH6, ERLEC1, ESRP1, ETNPPL, EXOC3L4, EXT1, EZH1, F10, FAM20C, FAP, FASN, FASTKD4, FAT4, FBLN2, FBXO30, FBXO32, FDFT1, FDX1, FGF16, FGF7, FGL1, FHL2, FHOD3, FICD, FLI1, FNBP1, FYN, GAL3ST1, GALE, GALNT2, GALNT7, GBF1, GHR, GLI3, GNAI1, GNAQ, GNB5, GNE, GNPNAT1, GPRC5A, GPRC5B, GPT2, GSN, HAS2, HERPUD1, HMGCR, HMGCS1, HOOK1, HS3ST6, HSD17B7, HSPA5, HTR1B, HYCC1, ICA1, IL16, IL2RG, INSIG1, IRF6, ISM2, ITGA11, ITGA9, ITPRID2, JADE2, JAZF1, JMY, KCNF1, KCNK1, KCNK12, KCTD9, KIAA0319L, KLF7, KLHL5, KLHL6, KPNA2, KRT23, LARGE2, LCAT, LCP1, LCP2, LGMN, LRP1, LRP12, LTAP1, LVRN, LY86, MAF, MAFB, MAMDC2, MAP7, MAP7D2, MAPK4, MAPK6, MAPKAPK2, MDH1, MEGF9, MEOX2, MFAP3L, MFSD2A, MFSD6, MGAT1, MGAT4D, MGP, MGST2, MIF, MITF, MME, MOXD1, MPEG1, MRPL16, MSMO1, MTCL2, MTR, MYLIP, MYO1F, NBEAL2, NFKBIZ, NKAIN4, NPNT, NPR3, NPTN, NR1H3, NR4A1, NR4A2, NR4A3, NRP2, NSDHL, NT5DC3, NTRK3, NUAK1, ODC1, OLFM1, OLFML1, OSBPL1A, OSBPL5, OSR1, OSTC, PATJ, PBK, PDIA4, PDIA5, PDP1, PHACTR2, PHACTR4, PHAF1, PHLDA2, PIK3CD, PKD2, PLA2G12A, PLCE1, PLEKHO1, PLXDC2, PLXNC1, PNLIPRP3, PODXL2, PPA1, PPP1R12A, PPP1R12B, PRELP, PREX1, PRRX1, PRSS35, PTGER2, PTGER3, PTPN13, PTPRC, PTPRR, PTPRS, PXDC1, RAB31, RAB3B, RAB3IL1, RAP1GAP2, RASA3, RASGEF1B, RASSF2, RASSF8, RCSD1, RECK, REEP1, RFESD, RFTN1, RGL1, RGS1, RHEB, RHOU, RHOV, RIN2, RIN3, RND3, RNF19B, RNF213, RPN2, RPS27L, RUBCNL, RUNX2, SCARB2, SCARF2, SCNN1A, SCPEP1, SCUBE2, SCUBE3, SDC1, SDC2, SDC3, SDF2L1, SEC61A1, SEL1L3, SELENOI, SELENOP, SEMA4A, SEMA4D, SGK1, SH3GLB2, SHMT1, SLC14A1, SLC16A1, SLC1A6, SLC20A1, SLC25A20, SLC25A24, SLC25A5, SLC33A1, SLC35B1, SLC35C1, SLC37A1, SLC41A1, SLC41A3, SLC43A2, SLC67A1, SLC7A1, SLC9A2, SLC9A7, SMCR8, SMOC1, SNAI2, SNCAIP, SOCS3, SPC25, SPI1, SQLE, SRD5A2, SRM, SSR1, SSR3, ST14, ST3GAL1, ST3GAL5, STAB1, STARD5, STBD1, STIM1, SUSD1, SYNGAP1, SYT8, SYTL4, TAF5, TAGAP, TBC1D4, TBXAS1, TGFB3, TIMP2, TLE4, TMEM123, TMEM140, TMEM200A, TNFRSF11B, TNFRSF6B, TNFSF10, TNFSF13B, TREM2, TRPC1, TRPC4, TRPV2, TSPAN4, TSPAN6, TTC19, TWIST2, UACA, UAP1, UBE2QL1, UCK2, UGT8, UNC5B, USP19, USP44, UTRN, VDR, VGLL1, VILL, VIPR1, VOPP1, VSNL1, WASF3, WDFY3, WDFY4, WNT9A, WT1, WWC3, YARS1, YEATS2, ZC3HC1, ZDHHC2, ZEB1, ZEB2, ZFAND2A

Column: 12864_2017_4135_MOESM7_ESM.xlsx-sheet1-chicken_homologues_of_464_candidate_genes
Caption: the PANTHER Classification System to date, chicken orthologues of these candidate genes (Additional file **7**)  464 duck candidate genes and corresponding chicken orthologues. (XLSX 28 kb)
Genes (431): A4GALT, ABCA1, ABHD3, ACAT2, ACLY, ACOT7, ADCY7, AFAP1, AHCYL1, AIF1L, AK4, ANGPTL2, ANKRD22, ANKRD44, ANO3, ANTXR1, ANTXR2, ANTXRL, ANXA5, AR, ARHGAP15, ARHGAP25, ARHGAP6, ARHGDIB, ARHGEF17, ASAH1, ASAP1, ASIC4, ATP12A, ATP1B1, ATP2A2, ATP2B2, ATP2C2, ATP5PF, ATP9A, B3GNT7, B3GNT9, BCAT1, BCL2A1, BICC1, BMF, C1QTNF1, C1QTNF12, CA2, CA8, CACHD1, CACNA1C, CACNB2, CAPN6, CARD10, CCDC28A, CCDC3, CCDC88A, CD109, CD2, CD200, CD320, CD83, CDC42, CDC42EP1, CDH11, CDK1, CDKL2, CDKL5, CHGA, CHST12, CIAO1, CLDN10, CLDN5, CLIC6, CMTM3, CMTM4, CMTM8, CNKSR1, COL14A1, COLEC12, CORO2B, CPE, CPZ, CRELD2, CREM, CRLS1, CSF1R, CTSC, CTSL, CTSS, CTSZ, CXCR4, CYBB, CYBRD1, CYCS, CYP2D6, DAAM2, DDOST, DGKZ, DISC1, DLX5, DLX6, DMP1, DNASE2B, DOCK10, DPYSL2, DYNC1I1, DYSF, ECRG4, EDN2, EFEMP1, EGR1, ELAPOR1, ELOVL7, EML1, ENO2, ENPP2, ERICH6, ERLEC1, ESRP1, ETNPPL, EXOC3L4, EXT1, EZH1, F10, FADS1, FADS2, FAM20C, FAP, FASN, FASTKD4, FAT4, FBLN2, FBXO30, FBXO32, FCGBP, FDFT1, FDX1, FGF16, FGF7, FGL1, FHL2, FHOD3, FICD, FLI1, FNBP1, FUT4, FYN, GAL3ST1, GALE, GALNT2, GALNT7, GBF1, GHR, GLI3, GNAI1, GNAQ, GNB5, GNE, GNPNAT1, GPRC5A, GPRC5B, GPT2, GSN, HAPLN3, HAS2, HERPUD1, HMGCR, HMGCS1, HOOK1, HS3ST6, HSD17B7, HSPA5, HTR1B, HYCC1, ICA1, IL16, IL2RG, INSIG1, IRF6, ISM2, ITGA11, ITGA9, ITPRID2, JADE2, JAZF1, JMY, KCNF1, KCNK1, KCNK12, KCTD9, KIAA0319L, KLF7, KLHL5, KLHL6, KPNA2, KRT23, LARGE2, LCAT, LCP1, LCP2, LGMN, LRP1, LRP12, LTAP1, LVRN, LY86, MAF, MAFB, MAMDC2, MAP7, MAP7D2, MAPK4, MAPK6, MAPKAPK2, MDH1, MEGF9, MEOX2, MFAP3L, MFSD2A, MFSD6, MGAT1, MGAT4D, MGP, MGST2, MIF, MITF, MME, MOXD1, MPEG1, MRPL16, MRPL23, MSMO1, MTCL2, MTR, MYLIP, MYO1F, NBEAL2, NFKBIZ, NKAIN4, NPNT, NPR3, NPTN, NR1H3, NR4A1, NR4A2, NR4A3, NREP, NRP2, NSDHL, NT5DC3, NTN1, NTRK3, NUAK1, ODC1, OLFM1, OLFML1, OSBPL1A, OSBPL5, OSR1, OSTC, PATJ, PBK, PDGFRA, PDHA1, PDIA4, PDIA5, PDP1, PHACTR2, PHACTR4, PHAF1, PHLDA2, PIK3CD, PKD2, PLA2G12A, PLCE1, PLEKHO1, PLXDC2, PLXNC1, PNLIPRP3, PODXL2, PPA1, PPP1R12A, PPP1R12B, PRELP, PREX1, PRRX1, PRSS35, PTGER2, PTGER3, PTPN13, PTPRC, PTPRR, PTPRS, PXDC1, RAB31, RAB3B, RAB3IL1, RAP1GAP2, RASA3, RASGEF1B, RASSF2, RASSF8, RCSD1, RECK, REEP1, RFESD, RFTN1, RGL1, RGS1, RHEB, RHOU, RHOV, RIN2, RIN3, RND3, RNF19B, RNF213, RPN2, RPS27L, RUBCNL, RUNX2, SCARB2, SCARF2, SCNN1A, SCPEP1, SCUBE2, SCUBE3, SDC1, SDC2, SDC3, SDF2L1, SEC61A1, SEL1L3, SELENOI, SELENOP, SEMA4A, SEMA4D, SGK1, SH3GLB2, SH3PXD2A, SHMT1, SLC14A1, SLC16A1, SLC1A6, SLC20A1, SLC25A20, SLC25A24, SLC25A5, SLC33A1, SLC35B1, SLC35C1, SLC37A1, SLC41A1, SLC41A3, SLC43A2, SLC67A1, SLC7A1, SLC9A2, SLC9A7, SMCR8, SMOC1, SNAI2, SNCAIP, SOCS3, SPC25, SPI1, SQLE, SRD5A2, SRM, SSR1, SSR3, ST14, ST3GAL1, ST3GAL5, STAB1, STARD5, STBD1, STIM1, SUSD1, SYNGAP1, SYT8, SYTL4, TAF5, TAGAP, TBC1D16, TBC1D4, TBXAS1, TGFB3, TIMP2, TLE4, TMEM123, TMEM140, TMEM200A, TNFRSF11B, TNFRSF6B, TNFSF10, TNFSF13B, TREM2, TRPC1, TRPC4, TRPV2, TSPAN4, TSPAN6, TTC19, TVP23B, TWIST2, UACA, UAP1, UBE2QL1, UCK2, UGT8, UNC5B, USP19, USP44, UTRN, VDR, VGLL1, VILL, VIPR1, VOPP1, VSNL1, WASF3, WDFY3, WDFY4, WNT9A, WT1, WWC3, YARS1, YEATS2, ZC3HC1, ZDHHC2, ZEB1, ZEB2, ZFAND2A
